Source: Rummagene, which extracts columns of genes from supplementary tables. Genes are given as human symbols even where the study used another organism, and not in the table's order.

Genes (881): A2M, ABAT, ABCA12, ABCC1, ABCD3, ABHD2, ABLIM1, ABLIM3, ACOT2, ACP6, ACSS3, ACTN1, ACTN4, ACTR2, ACTR3, ADAMTSL5, ADCK1, ADCY7, ADO, ADRM1, AFF3, AFG2A, AGAP1, AGFG1, AGR2, AHR, AKIRIN2, AKR1C3, AKT3, ALDH3B2, ALPK1, AMIGO2, AMMECR1, AMOTL2, AMZ1, ANK3, ANKH, ANKMY2, ANKRD17, ANKRD26, ANKRD46, ANLN, ANO6, ANXA1, AOPEP, AP3D1, APBB2, APP, APPL2, APTX, ARAP2, AREG, ARRB1, ARRDC3, ARSJ, ARTN, ASAP2, ATF1, ATF3, ATF7IP, ATP2B1, ATP6V0E2, ATP8A1, ATP8B1, ATRNL1, ATXN1, ATXN7L3B, AXIN1, B4GALT1, BAIAP2L1, BASP1, BCAS1, BCKDHB, BCL2, BCL6, BLOC1S2, BLVRA, BMAL1, BMP4, BMP5, BMPR1B, BOD1, BRCA2, BRI3, BZW1, C14orf132, C1QTNF6, C1orf21, C9orf152, CA2, CABLES1, CADM1, CALM1, CAMK1D, CAPN2, CAPN8, CAPZB, CARD8, CASP2, CASP7, CBR4, CCDC112, CCDC34, CCDC85A, CCDC92, CCN1, CCN5, CCND3, CCR7, CD22, CD55, CD9, CDC42EP1, CDH10, CDK1, CDK20, CDK6, CDKN2B, CDV3, CELSR1, CELSR2, CEMIP2, CENPA, CENPF, CEP135, CEP290, CEP295, CEP97, CETN2, CGN, CGNL1, CHD9, CHPT1, CHST8, CITED2, CITED4, CLIP1, CLSTN2, COL12A1, COL27A1, COL5A2, COX7A2L, CPAP, CPEB2, CPEB4, CRADD, CREBL2, CRIM1, CRTC3, CSE1L, CSNK1A1, CSNK1G3, CSRNP2, CSRP1, CTNNB1, CTSC, CUEDC1, CUX1, CXXC4, CXXC5, CYB5A, CYP1B1, CYP26B1, DDHD1, DDX55, DDX60L, DECR1, DEGS1, DENND5B, DHCR7, DHX15, DIP2B, DIPK2A, DISP1, DLC1, DMXL2, DNAJB6, DNM2, DNTTIP1, DOCK10, DOK7, DOP1B, DOT1L, DPY19L1, DSP, DSTN, DUSP1, DUSP16, DUSP6, DUT, DYM, DYNC2H1, DYNC2I2, DYNLT3, E2F8, ECH1, ECI1, EEIG1, EFNA5, EFR3A, EGR3, EHBP1, EIF2S1, EIF4G3, ELF3, ELOVL2, ELOVL5, ELOVL6, ELP2, EMP1, ENDOD1, ENPP1, ENY2, EPAS1, EPHA2, EPHA4, EPHA6, EPHA7, EPHB3, EPS15L1, ERH, ERICH1, ERMP1, ERN1, ERP27, ESR1, ETF1, ETNK1, ETS2, EVL, EXOC6, EXOC6B, EXT1, EYA2, F3, FAM107B, FAM110A, FAM110B, FAM120B, FAM151B, FAM174A, FAM178B, FAM241A, FAR2, FBL, FBP1, FBXO15, FBXO38, FDFT1, FEM1B, FGD3, FGFR2, FHDC1, FHL2, FLNB, FMN1, FN1, FNBP1L, FNDC3B, FOS, FOSL2, FOXA1, FOXK2, FOXN1, FRG1, FRMD4A, FRMD6, FSTL4, FUNDC2, FUT1, FUT8, FXYD3, FZD1, FZD2, FZD7, GAB2, GADD45B, GALNT2, GALNT3, GALNT7, GASK1B, GDF15, GEM, GGH, GGPS1, GIGYF1, GJA1, GLCCI1, GNB1, GNB5, GPAM, GPC4, GPD2, GPR37, GPR39, GPR87, GPRC5A, GRB10, GRB14, GRK2, GSR, GTF2I, GULP1, GZF1, HACD2, HACD3, HDAC11, HDAC9, HDGF, HDGFL3, HERC6, HES1, HEY2, HHIPL2, HIF1A, HIVEP1, HK1, HNMT, HNRNPA0, HNRNPA3, HNRNPH2, HOXC13, HS6ST1, HSD17B7, HSDL2, HSF2, HSPA13, HSPA8, HSPB1, HSPB8, HYCC1, ID2, ID4, IDI1, IER5L, IFFO2, IFRD1, IFTAP, IGFBP2, IGFBP3, IGFBP4, IGSF3, IGSF5, IKZF2, IL1R1, IL20, IL6ST, IMMP2L, IMPDH1, INPP4B, IQGAP2, IQSEC1, IQSEC2, IRF2BP2, IRX2, ITGA2, ITGB1, ITGB2, ITGB5, ITGB6, ITPK1, ITPKB, JAG1, JAK1, JUNB, JUND, KALRN, KBTBD2, KBTBD6, KCND3, KCNK2, KCNK5, KCNK6, KCNMA1, KCTD1, KIF16B, KIF18A, KIF20B, KIF26B, KIF5B, KLF10, KLF13, KLF3, KLF4, KLF5, KLF7, KMT5B, KRT23, KRT7, KRT8, KRT80, KSR2, KYNU, LAMA3, LAMC1, LAMC2, LANCL1, LAPTM4A, LAPTM4B, LARP1, LCMT1, LEF1, LETM1, LGALS3, LIMCH1, LIMS1, LIN7A, LMO4, LPCAT1, LPP, LRATD1, LRCH1, LRP11, LRP5, LRRC8B, LRRC8D, LSM5, LTBP2, LTBR, MACC1, MAGI3, MAK, MAL2, MALL, MAN1A1, MAN2C1, MANEA, MANEAL, MAP3K1, MAPKAPK3, MAPT, MARCKSL1, MB21D2, MBNL2, MBP, MCM4, MED30, MED9, MEIS1, MGLL, MGP, MGST2, MICALL1, MITF, MKLN1, MLLT10, MLXIP, MMP17, MOCS2, MPDZ, MPP7, MREG, MRPL13, MRPS10, MRPS18A, MSI2, MSLN, MSRB3, MTSS2, MUC5B, MUCL1, MYB, MYBBP1A, MYC, MYEOV, MYL6, MYO1B, MYOF, NAIP, NAMPT, NCDN, NCKAP5L, NCOA3, NDC80, NDRG1, NDRG4, NECTIN1, NEDD1, NEURL1B, NFASC, NFIB, NFIC, NHERF1, NHS, NHSL1, NHSL2, NIBAN1, NINL, NKAIN1, NLK, NMD3, NOCT, NOTCH2, NQO1, NR2F2, NRCAM, NRIP1, NRP1, NSMCE2, NTN4, NTRK2, NUAK1, NUDT19, NUP210, OAS3, OAZ2, OGDH, OLFML3, OPHN1, OPTN, ORC3, OSBPL10, OSBPL9, OSGIN2, OXTR, P2RY2, PABPC1, PAK4, PALLD, PALM, PARD3, PARP11, PAWR, PAX9, PBK, PBX1, PCCB, PCDH7, PCDHAC2, PCMTD2, PCYT2, PDCD4, PDCD6IP, PDE5A, PDE8A, PDLIM5, PDS5B, PDXK, PDZRN3, PELI1, PEX11A, PFDN4, PFKFB3, PFKP, PGBD5, PGR, PHF21A, PI4KA, PIGV, PIM1, PISD, PITPNC1, PITPNM2, PKD2, PKP3, PKP4, PLCB1, PLEK2, PLEKHA7, PLEKHG6, PLEKHM3, PLOD2, PLPP3, PMAIP1, PMEPA1, PMP22, POFUT2, POGK, POGLUT3, POLE4, PPARGC1B, PPFIA1, PPM1K, PPP1R13B, PPP1R15B, PRAG1, PRDX4, PRELID2, PREP, PREX1, PRICKLE1, PRICKLE2, PRIM2, PRKAA2, PRKCD, PRPF40A, PRR11, PRR15L, PRRG2, PRSS22, PRSS23, PRUNE1, PSD3, PSMD10, PSME4, PSMG4, PTCD3, PTGER4, PTGR3, PTP4A1, PTPN1, PTPN12, PTPN13, PTPN14, PTPRE, PTPRG, PWWP3B, PYGL, QSOX1, RAB27A, RAB27B, RAB31, RAB35, RADX, RALB, RALBP1, RALGPS2, RAPGEF2, RAPGEF5, RASEF, RASGRP1, RBBP8, RBKS, RBMS1, RBPMS, RDX, REEP3, RELL1, RET, RFX3, RGS3, RHOB, RHOBTB3, RIOX2, RIPK2, RIPK4, RMI2, RNF139, RNF144B, RNF24, RNFT1, ROBO1, ROBO2, ROCK1, ROCK2, RPL13, RPL3, RPLP1, RPS6KA3, RPS6KA5, RPS6KL1, RRP12, RUSC1, RUSC2, S100A10, S100A6, S100P, SACK1G, SARAF, SATB2, SC5D, SCAF11, SCIN, SCLT1, SCUBE2, SCUBE3, SEMA3C, SEMA3F, SEMA4B, SERPINB1, SERTAD2, SETD2, SFMBT2, SFXN2, SGK3, SH3GL1, SH3RF1, SH3RF2, SHC2, SHISA2, SIDT1, SIK1, SIPA1L1, SIPA1L2, SKA1, SKIL, SLC12A2, SLC16A14, SLC1A1, SLC1A4, SLC1A5, SLC22A5, SLC24A1, SLC25A25, SLC25A29, SLC29A3, SLC2A1, SLC2A10, SLC31A2, SLC35A3, SLC35B3, SLC35B4, SLC35F5, SLC38A12, SLC38A2, SLC38A6, SLC39A10, SLC39A8, SLC39A9, SLC3A2, SLC41A3, SLC44A1, SLC7A2, SLCO2A1, SLITRK6, SMAD7, SMARCA2, SMC4, SMOX, SMYD3, SNAPC3, SNX10, SNX14, SNX24, SOCS2, SOX4, SPATS2L, SPDEF, SPIN1, SPIRE2, SPPL2A, SPRY2, SPTLC1, SREBF1, SRGAP1, SRGAP2, SRP72, SRPK2, SRRM1, SRSF1, SRSF3, SSX2IP, ST3GAL1, ST3GAL2, ST3GAL4, ST3GAL5, STARD13, STC2, STK39, STN1, STS, STX1A, SUCLG1, SULF2, SUMF1, SUSD4, SYDE2, SYPL1, SYT8, SYTL2, SYTL4, TAB2, TACSTD2, TANC1, TANC2, TAOK3, TARS1, TBC1D30, TBCA, TBL1XR1, TCAF2, TCP11L2, TET2, TFAP2A, TFF1, TGFA, TGFB2, TGFBR2, TGIF1, THADA, THNSL2, THRB, THSD4, TIAM1, TIFA, TIPARP, TLE1, TLE3, TLK2, TMEM131, TMEM167B, TMEM168, TMEM181, TMPRSS3, TMSB4X, TMTC3, TMX1, TNIK, TNIP1, TNPO1, TOB1, TOM1L1, TOMM20, TP53INP1, TPD52L1, TPM1, TPST1, TRAF3IP2, TRAM2, TRIM24, TRIM25, TRIO, TRIP10, TSC22D2, TSEN15, TSKU, TSPAN12, TTC3, TTC33, TUBA1C, TWF1, UACA, UBE2E2, UBE2G2, UBE2I, UBFD1, UBL3, UBP1, UGT1A6, ULK1, UMPS, UNC5A, USP24, USP3, USP31, USP38, USP40, USP5, VDAC2, VEGFA, VPS13C, VWA1, WAC, WASF2, WASL, WDR1, WDR35, WDR75, WEE1, WFS1, WNK1, WWC3, WWOX, WWP1, XBP1, XPC, XRCC2, YWHAZ, ZC3H4, ZCCHC8, ZDHHC20, ZFP36L1, ZFP36L2, ZFYVE1, ZFYVE28, ZHX2, ZNF165, ZNF277, ZNF333, ZNF365, ZNF367, ZNF37A, ZNF385B, ZNF488, ZNF703, ZNF704, ZNF706, ZNF92, ZNRF1, ZRANB2, ZZEF1
Column: 41467_2017_1864_MOESM4_ESM.xlsx-overlap-Unnamed_1
Caption: RNA-seq showed enrichment of genes associated with Hallmark pathways such as early (p-value = 10−7**2**)  Supplementary Data 2

Genes (24): ADRA2B, ARPP21, ARSB, EIF2AK4, FAM194C, FOXQ1, GREM2, HEATR5A, MYH13, PCDHA12, PDHA1, PIK3C2A, PNP, PRODH2, PRUNE2, PTPN13, RNASE12, SH3RF2, SLC12A2, TTN, TUBA3D, XRCC3, ZNF282, ZNF98
Column: 41467_2017_1864_MOESM3_ESM.xlsx-MCF7-LTEDwt-Unnamed_6
Caption: Strikingly, analysis by Ion torrent also revealed an ESR**1**  Supplementary Data 1

Genes (150): ADCY5, AGO1, ALK, ALKBH1, ALKBH8, ANKRD11, ANO6, ANXA7, AP3B2, APC, ARV1, ATP6V1A, ATP8A2, B3GNT6, BACH1, BCL9, BRD8, BRWD3, C19orf84, C9, CACNA1S, CARD11, CASD1, CD109, CDK13, CFB, CHMP2A, CHTF18, CLIP1, CLIP2, CLPB, CNN3, CRCT1, CREBBP, CREG2, CSRNP1, CTSF, DCAF12L1, ECH1, ERN2, ESR1, EVX1, F8, FAT3, FCGR2C, FCRL3, FKRP, FOXD2, FOXRED1, FRAS1, FYB2, GATB, GDF11, GFRA2, GPR21, GZMH, HHIPL1, HOGA1, HSPH1, IFT140, IL1R1, IL23R, IL5, INTS1, JARID2, JOSD2, KAT8, KCTD17, KCTD19, KIF2C, LACTB, LAMA2, LCE2D, LRAT, LRRC1, LTBP4, MACC1, MARCHF9, MAST4, MED12L, MGAM, MIA3, MICAL2, MT-ND5, MUC16, MXD4, MYO1C, MYOM2, NAGPA, NEDD4, NR4A3, NUAK1, OR51T1, OR5H2, PARP14, PCDH1, PDC, PGAP1, PKHD1L1, PLXNA2, PM20D2, PNLDC1, POLR3E, POU2F2, PTPRZ1, PYDC2, RASSF1, RGS7, RIF1, RP1, SAFB2, SEPHS2, SHISA7, SIPA1L1, SIRPA, SLC38A10, SLC4A1, SLC5A12, SLC5A7, SLC5A9, SP5, SPACA9, SPEG, SVEP1, SYT7, TCOF1, THAP2, TLR9, TMEM158, TMEM235, TMPRSS11D, TNFAIP2, TNRC6A, TRDN, TRIM16, TRIM28, TRIM42, TTC39A, TTN, ULK3, UNC79, UNKL, USP19, YIPF7, ZBTB45, ZDHHC2, ZNF282, ZNF479, ZNF627, ZNF776
Column: 41467_2017_1864_MOESM3_ESM.xlsx-MCF7-LTEDY537C-Unnamed_6
Caption: Strikingly, analysis by Ion torrent also revealed an ESR**1**  Supplementary Data 1

Genes (21): AQP7, ESR1, GOLGA6L2, H2BC3, LILRA6, M1AP, MAGEE1, MUC4, OR10G9, PADI3, PALLD, PCDH10, PDZD9, PLCB2, PPP2R5C, SFT2D2, TBX18, TTLL2, UBQLN3, UMODL1, ZXDB
Column: 41467_2017_1864_MOESM3_ESM.xlsx-SUM44-LTED-Unnamed_6
Caption: Strikingly, analysis by Ion torrent also revealed an ESR**1**  Supplementary Data 1

Paper: PMC5709387
